Paper: PMC7005340
Source: Rummagene, which extracts columns of genes from supplementary tables. Genes are given as human symbols even where the study used another organism, and not in the table's order.

Column: mmc1.xlsx-Sheet1-Supplementary_Material_1
Caption: Multimedia component 1
Genes (16): ACAN, ACVRL1, BGLAP, COL10A1, COL1A1, COL1A2, COL2A1, EIF2B1, GAPDH, PUM1, RUNX2, SOX9, SPP1, TGFBR1, VCAN, YWHAZ
